Paper: PMC9245194
Source: Rummagene, which extracts columns of genes from supplementary tables. Genes are given as human symbols even where the study used another organism, and not in the table's order.

Column: ERJ-01733-2021.Tables.xlsx-TableE11-Table_E11_Tryptophan_Metabolism_Transcripts
Genes (14): ACMSD, DDC, DIDO1, HAAO, IDO1, IDO2, KMO, KYNU, MAOA, MAOB, NR3C1, QPRT, TDO2, TPH1
